Paper: PMC6977700
Source: Rummagene, which extracts columns of genes from supplementary tables. Genes are given as human symbols even where the study used another organism, and not in the table's order.

Column: aging-12-102667-s004..xlsx-Stage1-The_identified_3126_dysregulated_LmiRM-CTs_in_stage_1_of_MI_1_day_of_MI_using_our_method
Caption: applied our method to identify progression-related dysregulated LmiRM-CTs at the four indicated MI stages (**Supplementary Table 5**)
Genes (939): TRAT1 MIER2 STRN3 ESYT1 RNMT ZC3H4 SPECC1 AKR1A1 ZFP14 NOP58 NPEPPS NAGPA PXN IPO8 ATP6AP1 TNRC6B ZNF687 LLGL1 NONO IARS1 ELMO2 LRRC40 TRPM2 LPAR2 RNF38 PEDS1 CTDNEP1 CIAO1 FAM193A TUT1 RPS6KB2 AKT1 ETS1 ARHGAP12 DAG1 HNRNPU DGCR2 CHST15 CAPN15 POPDC2 BRWD1 ST6GAL1 AATF NFATC1 COPS8 DDB1 RBM41 MYBBP1A DCUN1D1 TBC1D15 DVL3 CNN2 IRAK1 MIDN ZNF417 NUCLEOLIN MLEC GNA12 YWHAZ DPP8 JADE2 ZNF708 TKT FHOD1 GYS1 KMT2D PRKAG1 UBN2 POM121 APOBEC3F ZNF689 SMN1 MOB4 TSN RBM15B EIF3B DHX9 CNNM4 HIPK2 HNRNPA1 SH3GL1 SDR42E1 GTF2E1 KPNA5 AGO1 NKIRAS2 G2E3 SEC14L1 CCNG1 FKBP8 SZT2 SP100 RNF187 ECHDC1 MIMS1 RANBP6 ASB1 ZNF805 KCTD3 DEDD2 BAHD1 ARRB2 EIF4A2 ENTREP3 CUL3 RBM39 ATP2B1 TAX1BP1 RABL2A MKNK2 H6PD SCAMP2 CDC37 IFFO2 ANKRD40 SOCS7 MT-CO1 TMEM242 SF3B4 U2AF2 TMF1 RTCA IL21R CYFIP2 DYRK1B PGAM4 BPNT1 DPM2 WIPF2 TRAF7 WWP2 ZHX2 FBXL3 CRTC3 HLX KIAA0319L PPP1R10 RAVER1 FAM91A1 ARL10 STRIP1 JOSD1 ATP1A1 ZNF738 SLC39A6 PARVG MAP2K7 MIB1 CBFB MYO1C SMARCA4 EIF1AD RBM34 AMD1 DNAJB14 RPS3 LLPH AGO2 ATG2A DNMT1 SEMA4D RNF122 SNX6 TANGO2 DUSP6 CEBPB EXTL3 KCTD2 AMMECR1L GTF2H3 MRPS18B SIX4 KDELR1 CNKSR2 CDKN1B PEAK1 PISD RARG PCMTD1 KBTBD6 NUP98 DSN1 SPATA2 TNFRSF10D PDAP1 TLN1 INPPL1 FBXL18 MYADM SYNJ2 MICB PPP1R11 ZDHHC20 SYF2 DBT MLXIP HYCC2 ARL8A MAST3 UTRN EIF4EBP2 HMGB1 DCAF17 MTOR CRTC2 EIF4G2 UBE2D3 LSM6 FKBP4 PPM1D EI24 GCNT1 TRPC4AP C19orf47 HDAC5 MARK4 NOD2 KDM2A BLTP3A PHF12 FMC1-LUC7L2 ATG9A TIMM10 COX17 SRM FLNB CC2D1B IREB2 VAC14 NAV1 CLPB PRKAA1 NCEH1 IGF2BP2 ZNF644 PELP1 ETV6 LSM14A ATN1 GGA3 E2F3 ICA1L STAU1 ITGA3 BRAF CAD ASB6 PPP1R12A FAM222B MTX3 PEDS1-UBE2V1 VAV3 RPL30 IDI1 CLOCK ZNF302 GRPEL2 EVI5L ARPP19 ANP32E ATG4C MRPL38 MAT2B TAF9 TBC1D10B MAPK8 CEP120 VPS39 BCL11B PTPN6 ASXL2 ABCA2 SH3GLB1 GOLGA4 PML PFN1 SERBP1 LZIC RAB11B HGS AP2S1 C2orf68 S100A9 FNDC3A KLHL42 REPIN1 PRKAB2 MRPL35 KIDINS220 PLXND1 TNPO1 RBMXL1 LARP1 DIP2A BRD4 ATXN2L NUCKS1 SHMT2 NR6A1 CNNM2 MYO18A CNPPD1 DHX8 MRPL4 IKZF4 SFT2D3 YTHDF1 AKT2 SF3B1 PDS5A ATM WDR5 AZIN1 PATZ1 ZNRF2 AHCTF1 STK4 CHTF8 SFSWAP NHLRC2 SPEN TET3 HECTD3 DNAJC10 DICER1 MTFR1L TTLL12 ZFP36L1 NFKB2 FAABTP MDM4 PARP1 NAP1L1 MOGAT1 SLC4A2 ALDH3B1 TFAP4 LYPLA2 ZNF772 PHAF1 RNF185 PTPN9 LIMK1 SHOC2 BSDC1 RPL7A HNRNPUL1 ZNF324 GSS NRBP1 PDE12 PPP2R1A TESK1 GAK USP22 GCSAM UBE3C NUP210 SLC5A6 TMEM168 BTBD9 ARL6IP4 TOR1AIP2 SLC4A7 ZNF875 ZNF623 AK3 MPI PDCD4 ZNF208 SLC25A38 SETD1B MDH2 HUWE1 AP2M1 CCDC77 FIBP ZC3H7B PLEKHM1 ATP8B1 TMEM64 NDRG1 RAB5B SHISA5 TMEM184B PPID MAX CTDSP2 KDM6B PFKL HBP1 UBA2 RPS6KA4 C2CD2 PTAFR DEGS1 SF3B3 DPF2 CTTNBP2NL FLII SET SDK2 DDX6 CSNK1E TBC1D9 ZNF652 FLOT2 R3HDM2 MAPK8IP3 ITPR2 TSPYL1 MCM5 NOLC1 SLC9A1 RALY GTF2F1 PLAGL2 MTDH PCIF1 SAMD4B RNF220 IGF1R PTGES2 TBC1D9B SUMF2 RHOC ZNF101 SETD5 TTC9C HDAC4 ELF4 PNKD SLC39A1 SKI SLC25A24 WDR6 MTF2 MED29 CEP170B ABCC1 TRAFD1 PRMT2IP SLC25A44 WASL CARM1 SLC35C1 USP47 PPP1R37 AP3B1 GGCX FRYL TPCN1 EDC3 RPAP1 TNF NOTCH1 ZNF48 ROCK2 IPPK PSMD11 ARF3 TACO1 ISCA1 CEP104 STX3 SPCS3 SYNE2 PARP16 CDV3 ALDOC GIGYF1 MPRIP ALMS1 ZNF224 ZER1 TXLNA RABL2B HBS1L FOXJ2 MBNL1 RIN3 RPSA CIZ1 KHSRP TRIM41 SF3A1 KIAA0930 RPA2 POLE SOD2 KIAA1143 BRD2 ASCC3 PCGF3 GABPB1 RBM12B TMPPE DRAP1 UBE2V1 DDX54 OPA3 ADD1 ARL8B SNRPA YIPF4 UBE2D2 ANKFY1 SLC25A36 TRAPPC14 WDR45B ATP6V0D1 FMO4 LIMD2 PER2 RIMOC1 ZSCAN22 BAK1 USO1 MAP3K3 SFXN4 SRP68 KIFAP3 MAZ WDR82 STS ZNF28 BCL9L HDGF GTPBP1 PLXNA1 COMMD9 PIK3C2B SEPTIN9 ZYX ZNF543 CCDC186 PYROXD1 UPF1 TRRAP RIOK2 DDOST TNRC6A MTNAP1 PA2G4 PEX11B AXIN1 BTF3L4 PREPL TUBG1 PSMD7 PTP4A1 TMX2 WIZ GPS1 CBX7 CS PTPRK CALU DNAJC28 BCL7B CSNK1D CDK12 BCL2L1 HECTD1 ERI1 NPM3 RHOT2 SLC35A4 TRIM28 RREB1 CDC25B EXOSC2 TMUB1 SYNGR2 XPO1 AAR2 MEN1 SLC25A6 ZNF70 TRIM37 SLC38A7 CIAO2A TMEM165 ZMYM3 FAM43A PRRC2A MICAL2 USP35 TAGLN2 RBMS2 UBXN4 STIP1 ULK1 NKRF UBE2M APOBEC3C STARD5 SSX2IP SLC1A5 SNAPC4 PPARA CNTRL TGFBR2 CIAPIN1 UBE2L3 RAB3GAP2 KRAS MT-ND5 ZBTB20 PRRC2B AKIRIN1 TTC4 TSEN15 NCOR2 SUMO2 FOSL2 WDR33 CYP1A2 CNDP2 ATE1 SLC25A32 CANT1 SCNM1 CCNT2 COPS7A WASF2 RPRD2 TP53 SP1 MOB1A RRP15 HSPA1B PI4KB DPH5 PEPD IRF2BP2 TES TRIM4 CBX6 ZNF813 PLD3 SUGT1 RCE1 MID2 STAMBP GALNT1 MED16 SFXN1 ASCC2 KDM5B USP15 YAE1 CREBL2 ZKSCAN3 BLMH ATXN2 SGSM2 ZC3H11A YTHDC1 AKT3 PHLPP2 AARS2 CDC34 SNRNP40 RAB40C RIF1 PKM SMARCD2 GID4 COPG1 LASP1 ARFGAP1 MFAP3 SIN3B DHX33 UNC13D SEC11A MINK1 SLC12A7 ANKRD52 ATG5 BCL6 PHF8 NUCB2 STAT5B MFGE8 STIM1 KATNAL1 KCTD21 PBX2 PTMA BAZ2A ARRDC1 MT-CO2 MMS22L ZNF347 SUOX TEX2 BIRC6 GBF1 RPS3A CLCC1 RAP1B SLC25A45 RPS8 HYOU1 BTG1 TCOF1 TTC22 BMI1 ZNF800 ARID1B ATRX LMBR1L GPI ATG12 EPN1 BCOR DNASE2 AHDC1 GID8 RHOF SYNE3 CLSTN1 FAM3A SH2B1 TTC31 TTL GOLGA1 CASD1 MIER1 TAB2 CREBZF RPL9 HOOK3 DGKH ZC3H18 SUDS3 HSPE1-MOB4 BRI3BP CHD1 CDK16 CCNI PRIM2 IL6R SLC25A12 MYC NAA35 PCYOX1L LRCH4 SPNS1 NIPBL ARID3A MTHFR RBL1 TRIM23 SH2B3 CEP135 PIGS BRPF3 NACC1 MTA1 COPS2 AGTRAP KMT2B SRCAP PPARG PLEKHO2 SEPTIN6 RAN LDHB URB2 MRPS18A TPGS2 ZNF280C ASH1L NDUFB10 GTF2E2 PNRC2 CELF1 EP300 MICALL1 TUSC2 AP2B1 PIP5K1A MOB3A LETM1 MLF2 ALAS1 MED1 RNF44 IQSEC1 UBAP2L CCR7 ZBTB34 OGT ALKBH5 MLLT1 HIC2 NFE2L1 CSF1 TNKS2 CLCN7 SF1 LUC7L2 YY1 PPP2CA HMG20A TRIP12 ZMYND8 PGAM1 PRR13 MRPS2 LBR EFHD2 AGO3 ELMOD2 CMTM3 SRSF7 MYO9B MEF2A RO60 ZNF609 POU2F2 VPS41 HAT1 CDKAL1 GNB1 DPP9 CREM NECAP1 SIT1 ZBTB24 ANKS1A APPL1 CSDE1 STX7 HNRNPDL TBPL1 MEF2D POLL DONSON VCF1 CSTF1 GRK6 DHTKD1 EPS15L1 ST13 UNK SUPT16H NCKIPSD ABCF2 FHIP2B SYVN1 MGAT4A DCAF12 FAM8A1 INO80D WDR13 CD180 RHBDF2 RUNX1 DUSP12 TPP1 FASN CPSF7 PAXBP1 RPS6KA1 PFKFB2 ITGA5 WBP2 TMEM33 ZNF276 BCL9 PPARGC1B PDZD8 POLR3A DDX56 PLEKHA3 MAP3K2 MTF1 ZNF626 DOCK3 TJAP1 MMP17 UCK1 FBRSL1 SMCHD1 BAG5 NF2 VAT1 CYLD ZNF570 DUSP22 CSNK2A1 EMC1 MEPCE ABL1 WBP1L HEXA RXRA EEF2 SBF1 AKAP17A ZMYM2 MIDEAS MARK2 SMARCAD1 PLAG1 HDAC1 LRRC58 COPZ1 TUBB USP37 BZW1 IRF2BPL ITPRIPL2 ZNF17 PNPO ARHGEF2 MAPK1IP1L DESI1 KLC2 CBX3 IPO9 POLR3D TWF1 AIFM1 SOS2 STRN4 GNAI2 RAPGEF6 URM1 MRFAP1 CFL1 NDUFS2 TNRC6C HNRNPD CD81

Column: aging-12-102667-s004..xlsx-Stage2-The_identified_459_dysregulated_LmiRM-CTs_in_stage_2_of_MI_4-6_days_after_MI_using_our_method
Caption: applied our method to identify progression-related dysregulated LmiRM-CTs at the four indicated MI stages (**Supplementary Table 5**)
Genes (279): GOSR2 NR6A1 MRPS2 FASN SFT2D3 SP100 SLC9D1 HBP1 DNTTIP2 OGFOD1 DAGLB SET PPARGC1B GTF2E2 TRRAP ATXN2L XIAP SLC4A7 SLC1A5 MNT PSMA2 SH3GLB1 RNMT SYF2 FKBP8 MRPL35 DEDD2 TNFAIP8 CIC ACBD5 TWF1 TOR1AIP2 DICER1 ECHDC1 TRAT1 RNF40 ISCA1 PRKAB2 MAP3K2 ZNF585A DNAJC10 KPNA5 STX7 FBXL3 MT-CO2 ST6GAL1 UQCC1 SESN2 ACTL6A PKM TRIM23 KIFAP3 TOR2A KIAA1143 YIPF6 SLC29A1 TASOR USP47 NUCLEOLIN NARS2 G2E3 CYP26B1 ATG14 MAP7D1 MINK1 PAIP1 KRAS STK11IP GYS1 IFT54 HNRNPU NAA20 DPP8 FAABTP SMCHD1 BTLA SNX6 ZC3H18 RLIM KDM1A ARL8B RRP15 SFXN1 KCTD21 TAB2 KLHL15 UBE2Z CLCC1 TSC22D4 ZBTB7B ECSIT PEDS1-UBE2V1 PDCD4 TRAF7 CDKN1B TBC1D9B MAT2A TMEM161A GOLGA4 RPL9 GRAMD1A UBE2V1 SLK AMD1 MGAT4A IL6R BNIP2 NUFIP2 NAP1L1 CEP20 BAG6 MKNK2 RIF1 NKIRAS2 SRCAP SKI DBT NFIC TMED4 IFNAR1 TBC1D15 HMGB1 PPIL3 ICA1L MYO1F ATG2A SMU1 PCMTD1 STK25 TNPO1 PAK4 TMED5 ZNF446 BRD4 SPCS3 MIB1 HAT1 AK3 MIDN PRORP LDHB SUPT16H CUEDC2 E4F1 BZW1 HNRNPA3 MTO1 DENND4B NCEH1 SH3GL1 BRWD1 BACH2 MTF1 ADD1 CPTP ISY1 MRPS25 VAT1 TNRC18 FHIP2B TXK RAB40C CFL1 RBM41 REXO1 ANP32E ZNF629 CBR1 RBM34 HIC2 CIZ1 NOP58 RHOC PWP2 LYRM7 NUP98 ATG4C MTNAP1 COPS2 SUGT1 ZNF426 HDGF CDK8 AK2 KMT2D RO60 MIMS1 CARM1 TP53 HLX CCDC186 HNRNPDL UBE4A SHOC2 ZNF267 PPP1CC ZNF302 CNEP1R1 TET3 MFSD11 TNFSF12 PAXBP1 TIMM50 ZNF224 PARP16 DEGS1 ATG9A EIF4G2 ZNF644 ZNF770 CDV3 ALG9 SLC25A36 MTAP NCOR2 LY6G5B CCNT2 SCNM1 SRP68 NUP62 POLR3A UBA1 MAT2B SHISA5 UQCRB ZNF264 ZNF609 CYLD MAP2K7 ITPR2 FBXL18 ZNF208 PLXND1 PLXNB2 MARK2 AGO1 ALDH5A1 MATCAP1 ZFP36L2 CCNG1 ZC3H11A FICD OSCAR RAVER1 PDE12 AGO3 USP35 NAA35 EBNA1BP2 GTPBP2 TMEM127 PLD3 DCUN1D1 YIPF4 PTAR1 SLC4A2 SLC25A24 UBXN6 ASCC1 ZBTB24 NOLC1 CEP135 HNRNPA1 FAM222B PEDS1 IQSEC1 HNRNPD ALMS1 TESK1 ATM ACAP2 LARP1 ALDH3B1 RBL1 HGH1 NIPBL ZNF703 PHF8 UBA2

Column: aging-12-102667-s004..xlsx-Stage3-The_identified_641_dysregulated_LmiRM-CTs_in_stage_3_of_MI_1_month_after_MI_using_our_method
Caption: applied our method to identify progression-related dysregulated LmiRM-CTs at the four indicated MI stages (**Supplementary Table 5**)
Genes (367): PLXND1 FIZ1 TPP2 MMS22L ZNF490 PAXBP1 PTGES3 RB1 HSP90AA1 SF3A1 RO60 PRORP RANBP6 PCMTD1 CDKN1B POU2F2 ZNF682 MAT2B MAP3K14 NACC1 HBP1 MOB1A FASN CHURC1 BAG6 IRF2BP2 LSAMP RBM34 FBXL18 CEP20 CEP170B USP16 FHIP2B UBN2 IFIT5 TET3 ATE1 TMEM127 HOOK3 MAP3K2 SLC4A2 NOLC1 APPL1 NIPBL AHCTF1 MAVS PPP1CC ZNF738 HIF1A SETD5 ZNF689 TNPO1 CCDC186 AKAP17A GPATCH2L PGM3 TOR1AIP2 MGAT4A VPS13C CARD10 TBC1D15 MTO1 HNRNPU YIPF6 ERGIC2 CUL3 USP37 FAM91A1 ZSCAN29 HNRNPK RASA2 EDC4 NCKIPSD NFKB1 SP100 FZD9 PFN1 SKI SRCAP KIAA1143 RNF123 SLC39A13 SPCS3 MIB1 MIDEAS CLPTM1 IPPK HNRNPDL CDV3 TMED5 MTAP HAT1 RBCK1 YTHDC1 ZNF417 IPO8 DNM1L PPIL4 HCFC1 RNF44 STX7 KDELR1 RLIM TNFSF12 DICER1 NFATC2IP KLC2 PLXNB2 KRAS PPIL3 CCNT2 ALDH5A1 SFXN1 DOT1L PKM DENND4B KLHL15 CPTP MAPK6 TP53 AMD1 MTF1 ZNF609 USP47 PBX2 ECHDC1 IQSEC1 PPP2R1A TNRC6B DEDD2 CORO7 STRN3 PLEKHA3 MFSD11 KIAA0930 HNRNPA3 CARM1 CDC34 OSTM1 MON1B ARHGAP1 STK11IP OXR1 RPS3A NFATC1 CHD1 DHX9 WDR12 NUCKS1 RAVER1 MRPS25 STIM1 BTBD9 SGTB RNF187 ZBTB7A LIMK1 WDR33 EIF4G2 MTNAP1 BRD4 KCTD21 HAUS6 AKT3 DVL3 MTX3 TRIOBP ORAI1 ZNF770 RPL7A KPNA1 ZNF805 EWSR1 HDAC10 SPOPL BIRC6 TBL1XR1 C3orf38 ST13 RBM12B MAP2K7 GTPBP2 SFT2D3 EFCAB14 STAU1 FLNB ACAP2 GOLGA1 ACTA1 MT-CO2 ECSIT SCAMP2 NAA20 MAP2K3 ZNF426 IL6R UBE2Q2 SLC5A6 POLR3A AMMECR1L ATM GID8 RHBDF2 G2E3 PLD3 PIGS GYS1 HSPA8 TRIP12 MAP3K3 PRRC2A REXO1 SLC6A16 SLC35A4 CYP26B1 RPL9 MKNK2 KPNA5 FBRS SH2B3 TAF9 HLX EIF4A2 STK4 ATP2B1 NCOR2 TRAT1 SYF2 CIC ANP32E ZBTB24 TAX1BP1 ASCC3 HBS1L USP3 TESK1 BRPF3 GDPD5 TUBB NFIC ACTL6A PTAR1 CUEDC2 USP15 ATP13A1 PLAGL2 ARL8B PSMA3 MNT CNOT2 HIC2 ALDOA PDE12 SUGT1 CCNG1 ITPR2 RIF1 GOLGA4 TGFBR2 PCIF1 CNTRL XPNPEP3 NKIRAS2 ZCCHC8 UTRN LRRC40 MLF2 PPME1 SERINC1 USP35 LSM6 TPP1 HMGB1 GOLT1B ATXN2L SMU1 MIDN SEC22A VAT1 MAT2A LBR GRAMD1A PRIM2 ZMYM2 ZC3H11A CYRIB BTLA PWP2 STK40 RAB3GAP2 USO1 POLL IFNAR1 RRP15 TAB2 SHISA5 KIFAP3 GRIK3 MATCAP1 SNX6 SUPT16H LY6G5B SLC25A44 DNTTIP2 ZNF385A MBNL1 C11orf24 PIGO ATXN2 KDM1A ATG2A ELMOD2 ZC3H18 HNRNPUL1 RTCA SUZ12 TSC2 RNMT KCNK6 VPS26A ZNF776 ORC4 BTF3L4 DSTYK FKBP8 ZNF644 SPIN1 GANAB SYNE2 MT-CO1 ISY1 BNIP2 GABPB1 RRP1B KMT2D CEP135 GOSR2 NAA35 COPS2 C19orf47 TAPBP BCL7B CSDE1 AGO1 ELF4 GGA3 NAA15 MIMS1 CLCC1 XRCC1 CRTC2 ABR ARPP19 PIP5K1C SH3GLB1 DCUN1D1 SYNJ2BP DDX18 XIAP PPID CIZ1 LARP1 TOR2A AGO2 ZFYVE16 DHX33 SHOC2

Column: aging-12-102667-s004..xlsx-Stage4-The_identified_749_dysregulated_LmiRM-CTs_in_stage_4_of_MI_6_months_after_MI_using_our_method
Caption: applied our method to identify progression-related dysregulated LmiRM-CTs at the four indicated MI stages (**Supplementary Table 5**)
Genes (427): NUFIP2 LIMK1 CSDE1 DHTKD1 STRN MAP3K2 IRF2BP2 TRIOBP ATG4C NOL6 TMCC1 TMUB1 SFT2D3 SGMS1 DPP9 ALDH5A1 KMT2B TMEM165 PLAGL2 RHOC MLF2 IPPK TNRC18 GOLT1B COL3A1 PLEKHO2 MRPS25 RBM39 GTPBP2 ATG5 NFIC CEP135 AGO1 ROCK2 CEP72 SH3GL1 NFATC2IP AKAP17A TOR1AIP2 ARID1A ZBTB7B HNRNPU HIF1A BAG6 HNRNPK DNTTIP2 POLE USP35 CIC PTP4A1 RBBP6 NKIRAS2 TOR2A PLXND1 MED29 ZNF92 REXO1 TNPO1 USP47 TNRC6B PAXBP1 PNRC2 SRSF7 CYCS KDM6B ATP13A1 ZNF770 VPS26A SARS2 BTLA DEGS1 PDCD4 XPO1 SP2 USO1 GATAD2B UBAP2L ORAI2 FICD HMGB1 FITM2 SRRM2 HAT1 RTCA HNRNPA3 HCFC1 MAPK8 APPL1 SRF AKT3 SRCAP ASCC3 TUBB CYLD VPS41 ABR RNF187 PRRC2A IGF1R LRRC41 GABPB1 RNF44 CCNT2 POLR3A TOPORS SUGT1 DAG1 PRIM2 ZNF703 KPNA1 NCOR2 ZNF354B CHD1 ZNF417 LSM14A DNAJB9 KPNA6 MIMS1 DENND4B RBBP7 TWF1 KDELR1 PARP1 KDM1A CASP2 PSMA3 SERINC1 IPO8 ZC3H11A ZC3H3 CLCC1 DSTYK AHCTF1 PEDS1 PDHB TMEM127 KMT2D HBP1 TMEM242 CCDC77 BRWD1 CNBP BRD4 CRTC2 DDX18 STAU1 ARL8B EIF4EBP2 DHX33 SH2B3 USP3 ATXN2L PEDS1-UBE2V1 TBL1XR1 MTOR PRPS1 TAOK2 ERGIC2 ZNF3 ASCC1 TRIM23 WDR12 ZDHHC24 STX7 UBXN4 TNF DHX9 NAA20 AZIN1 UQCRB ISG20L2 LRRC40 PGM3 SYF2 RIF1 PSMD7 ACBD5 RNF123 ZBTB7A PPIL3 NACC1 TESK1 NAA35 FBRS AMD1 SEPTIN7 FOXJ2 HNRNPUL1 CD2BP2 C3orf38 PSME3 SHOC2 CS MTAP HGH1 USP16 PIP5K1C MAT2B RAN PPIL4 LAPTM4A FOXRED2 ZBTB20 UNK MMS22L MAST3 CSNK1A1 RLIM CREM GTF3C2 SYVN1 ANP32E VPS35 SLC29A1 E4F1 RPAP1 SH3GLB1 RPS3A TBC1D15 ECHDC1 TNFSF12 CBX3 KLF2 ZNF776 GOLGA4 SESN2 ACTL6A PELP1 PAIP1 RNMT SF3A1 ZNF302 RPL30 MTNAP1 ITPR2 TBPL1 MAT2A PTGES3 CDK12 MBNL1 MT-CO2 MARK2 ORC4 BCL9L TSC2 SPOPL RBM34 MLLT1 ELF4 ZNF426 SLC38A7 CFL1 MIDEAS RPS15A CAMTA2 HNRNPDL SETD5 ZNF708 ZNF609 LSAMP KIAA1143 MED12 AK2 TBC1D1 SET RAVER1 CCNG1 RRP15 AGO2 MATCAP1 TAPBP IFNAR1 DNM1L ALDH3B1 CNEP1R1 FAM3A CPTP ZNF805 ZNF738 CDK8 IFIT5 ALMS1 WDR33 PRORP ADAM15 TRIM37 HDAC10 CORO7 IPO9 PPP1R12C NUP210 CEP20 DICER1 TSPYL1 RPL9 HEXIM1 UBN2 YIPF4 RBM41 ZCCHC8 CAPN15 PPP1CC CDV3 PPP1CA CARD10 NOLC1 COPS2 WDR82 YTHDC1 EIF4G2 AMMECR1L TRAF7 TMEM161A CAPZB STK40 PPP2R1A TMED5 G2E3 TRIM41 APOBEC3F PSMA6 ATM HOOK3 RO60 IREB2 TET3 BNIP2 MT-CO1 PSMA2 KLHL15 FASN MKNK2 UBE2V1 SKI RIOK2 PYROXD1 ZNF267 RPS3 ZNF629 ACAP2 LSM6 AXIN1 ICA1L SGTB DPM2 ZBED3 DEDD2 TCEANC2 ZBTB4 EDC4 UBE2Q2 POLL SLC25A36 MIB1 CRY2 HIC2 TAF9 TMEM184B DDX6 MON1B CNOT2 SUMO1 MAVS TRAPPC1 PBX2 MYO1F TP53 PAK4 TNKS2 ARPP19 WDR77 PHC3 OXR1 NIPBL ISY1 GALNT1 IL6R OSCAR BMI1 USP37 TPP1 GANAB IQSEC1 SCAMP2 RPS8 NFYA PIGS LDHB KLC2 LRRC58 C11orf24 VAT1 SLC4A2 LARP1 TRAPPC14 RFX1 MTDH NAP1L1 ZNF644 PLEKHA3 SLC25A44 NDUFS2 RPL7A ZNF446 GRAMD1A ZNF236 HNRNPA1 IRAK1 CLPTM1 MIDN CDKN1B BZW1 ATL2 FCSK KPNA5 NUCLEOLIN HSPA1B TCOF1 UBA1 DVL3 PFN1 R3HDM4 NAA15 HLX MAP3K14 FHIP2B PDE12

Column: aging-12-102667-s006..xlsx-Sheet1-The_identified_1173_dysregulated_LmiRM-CTs_in_MI_using_our_method
Caption: result, 1,173 dysregulated LmiRM-CTs comprising 517 mRNAs, 49 lncRNAs, and 35 miRNAs were obtained (**Supplementary Table 2**)
Genes (517): TBC1D15 TUSC2 SMU1 NDUFS2 DEGS1 ZBTB34 ECHDC1 CANT1 NCOR2 ECSIT AATF EPN1 CHST15 ATE1 BAK1 MYO18A PBX2 CRTC2 RPL7A PGAM4 ARID3A GTF2H3 KHSRP CAMTA2 AK3 SFT2D3 CHD1 DPM2 FAM91A1 ULK1 PPP1R12C ARRB2 UBE2Q2 ATM RPS8 ZNF708 MATCAP1 ZNF28 APPL1 NFKB2 PLAGL2 PHLPP2 ATP13A1 NDRG1 WIZ SERBP1 IRF2BPL MED29 PPP1R12A TRAPPC14 ACAP2 TNRC18 WBP1L RAP1B UCK1 HECTD3 EDC3 NCEH1 NAP1L1 FCSK RNF149 CALU FOSL2 ZMYM2 STK25 TSEN15 KDM6B ZNF687 MED16 PLEKHA3 MRPS2 PNPO MLF2 SHOC2 BAG6 ATXN2L PCIF1 GYS1 RHBDF2 GNAI2 CORO7 PGAM1 GABPB1 ABCA2 ZNF224 PARP1 DNAJC10 TES IL21R HBP1 LZIC HNRNPDL KDM2A RBMXL1 IRF2BP2 MGAT4A VPS13C COPS8 SKI USP47 LIMD2 BRWD1 CDC34 USO1 TMEM242 PPP1R10 EIF1AD CIAPIN1 AMD1 USP16 AKT1 TMED5 KIAA1143 HIF1A HNRNPUL1 NUP62 HSPE1-MOB4 NF2 ATXN2 TACO1 PRIM2 MLLT1 ITPRIPL2 CUX1 PYROXD1 MIMS1 ROCK2 HNRNPA1 MBNL1 GRK6 SUMO1 WDR82 ZFYVE16 TTC4 TPCN1 TWF1 PDCD4 CMTM3 DUSP22 CPSF7 LRRC40 DBT RXRA MIDN SLC1A5 C19orf47 RPS6KA1 IL6R NFIC DENND4B DSN1 TSN SYF2 PPP2CA ZFP36L1 MTFR1L TMPPE SYVN1 SETD1B MDM4 ZNF208 KPNA5 SHMT2 SBF1 HLX HAUS6 MINK1 CEP20 RAB3GAP2 SET ARHGEF6 CCNT2 NKRF EXOSC2 TOR2A FNDC3A CNOT2 AGO2 ZDHHC20 PLD3 SERINC1 RNF40 STS CEP170B VAC14 PDAP1 LETM1 MAP7D1 LIMK1 SAMD4B FAM193A KRAS PPIL4 USP37 SLC30A7 NSA2 COPS2 PGM3 SF3B3 PCMTD1 MTF2 IPPK ITPR2 ZNF770 RIF1 RHOC AKT3 FIZ1 TLN1 SNRPA HMGB1 SGSM2 KIFAP3 MAST3 PPP1R37 HDAC5 VPS26A ERI1 FLOT2 ACBD5 ZYX ALDH3B1 RRP15 PIP5K1C FASN GOLT1B RARG KMT2D TP53 ARPP19 DYRK1B GGA3 TMEM161A ZBTB7B ZC3H11A FHOD1 ATP2B1 ASXL2 GOLGA4 ZC3H7B SMARCAD1 RBM39 MLXIP BZW1 SRCAP PFKL AKAP17A HCFC1 NKIRAS2 TASOR ATG14 NFATC1 AZIN1 NOTCH1 UPF1 FMC1-LUC7L2 PTAR1 VPS41 DOT1L CCDC186 RPS3 PI4KB TNPO1 ZNF738 ATP6AP1 RTCA ATG9A ADD1 RPAP1 ZNF813 MEPCE RAB5B LUC7L2 TAB2 ASCC3 PXN G2E3 RO60 BRD4 EEF2 HYCC2 TESK1 SH3GL1 FBXL18 CDIPT TRAT1 KMT2B NOP58 E2F3 INPPL1 DGCR2 UBA3 HNRNPD HSP90AA1 TRIM37 ALMS1 PAXBP1 ATG5 SP1 TTC9C MIER1 IQSEC1 TET3 POLL PSMA2 TUBB CPTP SUOX SLC35A4 C2orf68 ESYT1 PLXND1 H2AC18 TRIM28 SHISA5 SRSF7 TOPORS MIB1 IKZF4 FLII POU2F2 DVL3 HIC2 NCKIPSD RBBP6 DRAP1 TNFRSF10D MTA1 TMUB1 ELF4 DNMT1 ARFGAP1 ANP32E BRI3BP LSM14A NFE2L1 FAM222B C1RL MRPS18B CNTRL UBA2 TTLL12 PRRC2A SH3BP2 MYC TNKS2 ZNF543 CIC SGTB TAF9 NRBP1 HNRNPU PAK4 PIGS NPM3 STX7 RPS6KB2 RAVER1 CDC25B NAA35 COBLL1 CYLD ERGIC2 TOR1AIP2 ZER1 ATG4C NUFIP2 U2AF2 CREM MAFG NUCLEOLIN ELMOD2 PARVG DDX18 DNTTIP2 LASP1 MMS22L SH2B3 GPS1 MAP2K7 MT-CO1 YIPF4 ALDOA PLEKHO2 STRIP1 SLC4A2 RAB40C SP100 LMBR1L C2CD2 MOGAT1 UNC13D DDB1 HBS1L MARK4 BTBD9 TBL1XR1 ZNF805 LRCH4 BAHD1 OXR1 CCNG1 RAB11B SEPTIN7 DNM1L NOD2 ZNF629 RNF44 KLC2 LRRC58 RPL9 ZNF101 RLIM CHURC1 CSNK1D MMP17 SLC4A7 NACC1 CFL1 NUP98 ZSCAN22 RBL1 DESI1 ARRDC1 AGO1 ZC3H18 ABCF2 LLPH MAP3K2 MTDH CSF1 WIPF2 USP15 NUCB2 NIPBL NAA15 PER2 SYNE3 SOCS7 CNPPD1 CNNM4 CDV3 UBXN6 PRR12 SNX6 PPP2R1A TPP1 SLC35C1 SOD2 ZNF644 TUT1 KCTD21 PARP16 CDK16 PATZ1 PFKFB2 TRAF7 SPCS3 DCAF12 GALNT1 PRR13 TAOK2 VAT1 IPO8 ZNF302 VAV3 SMN1 OSCAR PTGES2 MT-CO2 PAIP1 DNASE2 KIAA0930 C11orf24 BCL7B FKBP8 ZNF324 SLC39A6 ZNF609 COPB1 SLC25A12 EIF4G2 SLC2A6 SEMA4D ZNF267 TRIP12 LRRC41 DHX9 DNAJB9 MOB4 USP35 H6PD CIZ1 SNAPC4 EPS15L1 SMARCA4 RNMT HDGF ORC4 HNRNPA3 SLC38A7 BPNT1 PSMD7 HSPA1B PDE12 PKM MOB1A CDKN1B LARP1 PPARGC1B LSM6 SLC39A1 CEP135 MAT2B UBE2M PSMD11 PPIL3

Column: aging-12-102667-s006..xlsx-Sheet1-The_identified_941_dysregulated_LmiRM-CTs_in_MI_using_traditional_method
Caption: result, 1,173 dysregulated LmiRM-CTs comprising 517 mRNAs, 49 lncRNAs, and 35 miRNAs were obtained (**Supplementary Table 2**)
Genes (427): C19orf47 ABL1 NKIRAS2 NPM3 POM121 STRN3 MAP3K14 USP15 ULK1 ECSIT HMGA2 RHBDF2 TRPC4AP SYF2 RO60 H6PD ESYT1 COX6A1 SOCS7 DNASE2 DPP8 MINK1 HDGF PLXNB2 ZNF224 NUCLEOLIN TTC4 GAB2 STAMBP SRCAP PDZD8 MTA1 MLEC RALGPS2 PBX2 NCOR2 LMBR1L NRBP1 MYO18A BTBD9 FICD BRI3BP CIZ1 SLC38A7 MED15 ZNF28 CCND3 BRPF3 RNMT HNRNPU TRIP12 MKNK2 PLXND1 IP6K1 MYO1C PATZ1 HMGB1 LSM6 ANP32E ASXL2 ZBTB4 TSC2 ACBD5 NUCB2 MAP2K7 GOLGA4 SLC35B4 PCYOX1L ZNF208 GTF2E1 RIMOC1 IL6R CALU GUCD1 PRIM2 YY1 EDC3 PRKAG1 AP1S1 USP45 RPS6KA4 AKT2 LZIC PDS5A CDC73 EIF4G2 ERGIC2 IPO8 SMARCAD1 ASCC3 ZC3H18 PPIL3 RTCA PLEKHO2 YAE1 SEC24A ARPP19 SLC25A32 PPIL4 NOTCH1 COPS2 ZBTB18 GGPS1 CNOT2 STK11IP KIAA0930 MED16 SF3B3 FASN USP47 IPPK ZNF251 NIPBL CBR1 TES RAB5B UNC13D MYADM COPB1 SP100 POLR3D CRY2 RNF44 GRK6 BTF3L4 ARRDC1 YWHAZ ZNF526 DSN1 CEP72 DPF2 AKR1A1 RARG GAK PPP2R1A ARID3A TBC1D13 DNMT1 FKBP8 SMARCA4 SLC25A44 CCNT2 HDAC10 WDR33 RASSF1 ZNF746 UBA1 DNAJC28 PEDS1 DHX9 TNF PPP1R10 EIF1AD ZNF805 TIMM10 FAM222B NUCKS1 AMD1 PCGF1 PIK3C2B MAVS GABPB1 NACC1 RAB11B SPIN1 CHD1 DHTKD1 GGA3 C2CD2 RALY RUNX2 HBP1 MLXIP POLM XIAP MIDN ZNF629 CREBZF BAG5 NOC3L LBR G2E3 ZNF689 GYS1 CDK16 SLC25A12 APEX2 APPL1 KDELR1 TBL3 SLC30A7 DPM2 ALMS1 ZBTB20 RBM34 DYRK1B ANKS1A SUDS3 CSF1 CEP170B SLC29A1 GPS1 CCDC186 TGFBR2 RANBP6 SF3A1 TNRC6B TRAPPC14 MTOR TBC1D9B AHCTF1 SPECC1 AKAP17A ZBTB7A RAB3GAP2 TNRC6A AGO1 PVR TP53 PIGS CDC37 HECTD3 R3HDM4 CUL3 TACO1 EP300 CNPPD1 TMF1 DNAJC10 INPPL1 MARK2 EPS15L1 TIRAP WDR13 MOB4 HAUS6 YTHDC1 PDAP1 ATP8B1 ABCF2 IRF2BP2 MT-CO2 MOB1A GIGYF1 TSEN15 FAM219B CTTNBP2NL UTRN FBXL18 RABL2B MAT2B FOXJ2 SUPT16H STARD8 SLC25A24 PEDS1-UBE2V1 SUOX MFSD2A CDKN1B CIAO2A FIBP AK3 SEMA4D FAM193A HEXIM1 MDM4 WWP2 TTC31 HBS1L POLL CDC25B SLC5A6 SKI AGFG2 DDX6 ARL6IP4 RPAP1 MAT2A RRP15 OPA3 FNDC3A RBM12B YTHDF1 PNPO PRKAB2 SMN1 UBXN6 SETDB1 ZNF738 MMS22L TJAP1 PDE12 C11orf68 CDV3 HSPA1B CNNM4 UBA3 MGAT4A UBE2O ZFP36L1 KCTD21 ANKFY1 FAM43A BCL9 DUSP18 PTBP1 SETD1B IKZF4 ICA1L UBE2V1 DVL3 SERBP1 FAM217B DESI1 ZNF644 ARHGEF6 CARM1 PPP1CC KMT2D GRPEL2 MDC1 ECHDC1 ZNRF2 KCNK6 ZNF687 RIOK2 RAB40C SET ZER1 IQSEC1 GANAB IPO9 BAP1 ATG9A CYLD AGO2 SUMO2 HNRNPDL TSN AKT1 TLN1 IDI1 RABL2A ANKRD40 RNF40 ZSWIM3 MIB1 RPS6KA1 ELF4 PGAM4 DAGLB CUEDC2 LARP1 IKBKB COX17 ZNF417 TBC1D15 ST13 KLHL42 PFKFB2 SHOC2 NOD2 RBM41 SNRPE ACTA1 GRIK3 GBA2 CHIC2 ITGA3 NFATC1 EFHD2 ATE1 KPNA5 SH3GLB1 PLD3 PISD CCNG1 PTAFR PHF12 C1RL PLAGL2 EIF4A2 ZNF70 KIAA1143 SLC6A6 MT-CO1 IRAK1 SPCS3 SLC25A6 TANGO2 STK25 NCKIPSD PTPN6 TSC22D4 SFT2D3 LIMK1 NONO ATXN2L PHC3 CIAPIN1 SH3GL1 ZNF813 CS LIMD2 YIPF4 UBE2M ISCA1 MYC ZFP36L2 RREB1 PIGO TAF9 STK4 RUNX1 LRRC58 MBD5 PTAR1 LASP1 MNT CBFB ASB1 OSCAR MTNAP1 RPRD2 NAP1L1 MTHFR MIDEAS
